Paper: PMC10769006
Source: Rummagene, which extracts columns of genes from supplementary tables. Genes are given as human symbols even where the study used another organism, and not in the table's order.

Column: nihms-1952481.nxml--Gene_ID
Caption: specific processes including cardiac contraction, muscle adaptation, as well as proteins involved in cardiomyopathy (**Table 1**)  Regulated proteins in cardiac processesCACNA2D1DMDSPTBN4CAV3LMNACEP85LBAG3CATCD36ACADVLCTNNA2LAMA2
Genes (12): DMD CAV3 LMNA CAT SPTBN4 BAG3 ACADVL LAMA2 CEP85L CACNA2D1 CTNNA2 CD36
